Paper: PMC6330548
Source: Rummagene, which extracts columns of genes from supplementary tables. Genes are given as human symbols even where the study used another organism, and not in the table's order.

Column: PBI-17-302.nxml--Trait
Caption: lignin content (LC), holocellulose content (HC), α‐cellulose content (CC) and hemicellulose content (HEC). Collectively, 1**2**  Summary of causal SNPs within candidate genes associated with growth and wood properties in the association population of P. tomentosaLignin biosynthetic genesDBHHVMAFFWFLCCHCHECLC
Genes (6): MAF, FUT1, TCN1, NDC80, FLT3LG, DBH
